Gene lists read by software from the paper's tables and supplementary files (Rummagene). Names were converted to human gene symbols, whatever the organism studied; row order is not kept.

Genes (13): NDUFA1, NDUFA3, NDUFAB1, NDUFB11, NDUFB2, NDUFB3, NDUFB4, NDUFB5, NDUFB6, NDUFC1, NDUFC2, NDUFS5, NDUFV3
Column: DataSheet1.docx-2-Nuclear_encoded_subunit

Paper: PMC13679545
